Paper: PMC7767829
Source: Rummagene, which extracts columns of genes from supplementary tables. Genes are given as human symbols even where the study used another organism, and not in the table's order.

Column: fped-08-619041.nxml--Gene_PROTEIN_if_different
Genes (27): AAAS ABCD1 AIRE CDKN1C CYP11A1 CYP11B1 CYP17A1 CYP21A2 HSD3B2 LIPA MC2R MCM4 MRAP NNT NR0B1 NR5A1 PCSK1 PHEX POLE POMC POR SAMD9 SGPL1 STAR TBX19 TXNRD2 WNT4
